Gene lists read by software from the paper's tables and supplementary files (Rummagene). Names were converted to human gene symbols, whatever the organism studied; row order is not kept.

Genes (11): APOBEC3C, APOBEC3H, APOBEC1, AICDA, APOBEC3G, APOBEC3F, APOBEC3B, APOBEC3D, APOBEC2, APOBEC4, APOBEC3A
Column: 40246_2015_56_MOESM1_ESM.xlsx-Table_S2-Unnamed_0

Paper: PMC4684623
